Paper: PMC12924536
Source: Rummagene, which extracts columns of genes from supplementary tables. Genes are given as human symbols even where the study used another organism, and not in the table's order.

Column: 13048_2026_1984_MOESM1_ESM.xlsx-S7-Unnamed_2
Genes (1579): PAFAH1B1, SEMA4D, KIF5A, ZNF362, PI4KB, DNAJC2, PSMC5, CHMP4A, SORD, RBL1, ACO1, BTN3A3, CRACR2B, SPPL2B, RUFY3, CHTF8, CPN2, STRADA, ALG14, SENP2, CD300A, TACC2, SH3RF3, AUH, TFAP2D, CCDC32, KRT77, MTMR10, PCP4, P2RX7, BMP3, RPL12, H6PD, BEND7, LETMD1, MT1A, RAP1GDS1, CYB5R2, HEG1, NUBP2, TLR5, STOML2, PYGL, SH3RF2, NDUFB9, RCC1, VDAC2, CCNL1, MMP19, TCEA1, PDHA1, COPRS, MPP1, ABI3BP, RAB3GAP2, SSR1, MPRIP, PGAP4, MAGI1, ZNF280D, RIC1, SCFD2, SOD2, EGLN1, NDUFA6, DENND2D, CCT6A, CKAP5, DYNLL1, DTX3, LYPLA1, SLC6A12, TRIM26, GSDMA, INHBA, ITM2C, FBP2, BMPR2, THBS1, SEC23B, KRT2, EI24, GMFB, IQCE, TXNDC5, PRTFDC1, PHYH, ENAH, WDR26, GAPDH, ZNF3, ANKRD40, ALDH1A3, HP, SGO2, TMPPE, C1orf52, CD48, AOAH, NLRP7, TCTN3, PPIL6, DYNLT4, CORO1A, UBE2G2, FDFT1, UBE2Q1, MZT2B, NRAS, PANX3, KCNMA1, FMN1, AGR3, ARHGAP15, PIK3CG, ANKRD10, GPRC5A, HYAL2, FGF2, PGRMC1, TM9SF4, CPSF4, GLDC, ACOT11, C4BPA, PLEKHO1, STARD10, MRAS, DENND4A, BAD, C1GALT1, RBMS1, TRAF4, NSF, CADPS, XRCC5, YIF1A, ADRA2A, PCGF5, ADAMTS16, GIMAP1, CSNK2B, LBP, RAB14, ACSM3, TNRC6B, KARS1, CACNA1G, TMEM160, STARD5, PIP4K2B, UNC50, CMIP, SLC9A6, RPLP2, SLC25A25, VPS35L, MRPS6, TMTC2, TNFAIP8, INO80B, CLIC5, SCAF11, LAMC3, HLA-DPB1, NPTN, KIF21A, WDR13, PCNA, AMN1, BNIP1, LMO7, PFN3, HSPE1, KLF5, INTS6L, CORO2A, RPS23, GPALPP1, DIP2C, RPL22, GRB10, SNAPIN, PSMG4, KCMF1, YIPF2, MEAK7, CAP1, MX1, C8G, C2CD2L, SFXN1, TGM3, RNF126, MAT2A, SERPINB5, RPS6KA4, TECR, KIDINS220, SURF4, EIF1, CHMP4C, SERPINH1, RPL28, MSRA, SNRNP27, HDAC8, N4BP2, XAF1, PIK3R3, GSDMD, NPRL2, RBM43, WIPF2, OSBPL2, ADGRG6, USH1C, VILL, WDR48, CLIP3, CA12, TMEM115, RBMS3, LRTM3, CKM, PITPNA, WDR83, CFL1, PPIC, CBR3, GFOD2, GSTM5, HADH, TMEM33, LSP1, ATOX1, RBFOX2, TTC14, HSP90AB1, OGFOD2, NDUFA3, PTOV1, UBN1, GUF1, PSMD14, SIPA1L2, TIPRL, PITPNC1, RNF13, ACYP2, GNB5, NECAP2, FBXL18, ETFRF1, TMC8, CHPT1, PRKCD, IGF1R, CTPS2, VPS53, NLGN3, DDX23, POLR1C, BCR, UST, PIGX, FIBP, RIGI, TCTN1, ABAT, TMA16, TFE3, FOXP4, SKIC8, PTPN14, APOA4, CRACR2A, FABP1, TBC1D24, SUB1, PIN4, FOLR1, URI1, CST3, TIPE1, WASHC5, PEG10, WFDC2, EIPR1, CCT4, ENPP1, PIGU, EPDR1, PPP2R1A, LIPH, PAN2, GTSE1, DMAC2L, STRAP, GP1BB, COL28A1, LUC7L, CDK14, CEP76, STBD1, ACTN1, TBC1D2B, SEMA6A, SFT2D3, SH2D3A, HSP90AA1, TM9SF2, OLFM4, SLC11A2, ANXA6, CSDE1, SPCS1, GTF2A1, PON2, ERBB4, BST2, SAA1, ADD3, TRIM68, JAM3, ACTN4, ZYX, RAB11FIP5, ATP6V1B1, MMUT, SLC4A4, CAPN13, RHEB, PRMT8, RPL9, BZW1, RPL35A, SSPN, OGDH, CD93, CMPK2, EPHB4, SNCA, SCYL3, SLC6A20, BMPER, PHKG2, YJU2, FLNA, TTC39A, ASRGL1, TSC22D4, LGI2, PARP10, ZC3H15, SLC44A3, AP3M2, CLPTM1L, CIT, BPIFA3, ELANE, GRSF1, TCOF1, CCDC78, TMPRSS15, RGL1, SARNP, SNF8, ZNF622, HDAC5, RPL34, MRPL23, PTRH1, SDCBP, CYC1, TMEM50B, SHISA4, RBCK1, TUBB1, CFAP46, ATP13A1, SPRED2, PAMR1, KIF2B, ACSS2, DMTN, ZNF717, CASP7, B4GALT6, GOLGA5, PKD2, DNAJC9, FGL2, CEP89, EEF1AKMT2, ANPEP, F7, CCR1, DNASE1L1, PWWP3A, TMEM267, TBC1D25, TMEM106B, SLC38A2, ADGRG2, MELTF, HAUS7, AOX1, A4GALT, SLCO3A1, COQ8B, SENP3, SLC2A13, MXRA7, ATAD1, TSPAN2, ADGRL2, PRAME, FLOT2, URGCP, TDRD3, NUB1, TANC2, CARD8, CLDN3, CHL1, UGT2A3, S100A9, FNTA, TPT1, EHMT1, CELSR2, CD36, MEP1B, MAP3K21, EEPD1, SELENOH, PSMG3, PDLIM3, TRIM22, C1QTNF2, NMRAL1, KMT2E, ABRACL, TAF9, MRPL58, GDPGP1, GAL3ST4, MED31, ARAF, BICC1, COG2, KPTN, ALDH3A2, FAM20B, LMNA, RAB5C, CEP170B, NTPCR, FLNC, CNN3, HDHD5, SELENOT, PIK3CA, AP2M1, GSTT1, PSMD2, SULT2B1, RABEP2, NUDT16, POFUT2, ZFYVE1, TOMM5, CHMP2A, ENTPD5, CPT2, TSLIG2, LAMA4, NSD1, AKAP7, VARS1, TTC7B, SEC22B, TAF1A, UGGT1, CLDN11, CCDC69, MAPK14, DGKE, SLC66A2, PLCB3, DTX4, BBS4, HSPB8, C5, SYPL1, OBI1, TEPSIN, GTF3C6, YTHDC1, RPL19, CLIP4, NEU3, A2ML1, IFIT2, MUC4, RIT1, PDCD10, ANO1, GIMAP5, VASP, PHACTR2, PSTPIP2, HTATSF1, MYH15, TMT1B, PFKFB4, PHB2, DZANK1, SLC25A16, CHP1, TSPAN15, IGFBP4, CD63, RRAS2, KIAA1958, UGT1A6, TSGA10, CLIC6, SLC71A1, MT1B, PLEK, SUMF1, CLPP, ZFHX3, SP1, COPS9, CMSS1, SAE1, CPQ, GYG1, KRT13, LSM4, CPN1, RPL23A, ACTR1B, FBXW4, ERICH3, TMEM263, PODN, PDIA6, RARRES1, CYRIA, TBC1D1, MBOAT2, PSMC6, TINAGL1, FADS3, MRPS16, VPS39, ANKRD52, STK16, MLH3, ELN, CMC2, MCM6, PHB1, LRIT3, AR, ERN2, RAB11A, ITGA5, CTSC, C19orf25, HNRNPAB, FOXO1, RPS25, TMED3, CFAP77, PAK6, GOLT1B, TMEM97, IFT56, PGAP2, CALCOCO2, SHANK2, GTF2F1, ARHGEF7, CR1, GSTO2, ABR, PDHB, DAP, PPFIA1, LRCH3, MB21D2, IGSF3, RAB8B, GZMK, NUCB1, DNAH2, GAN, YPEL5, MAPK13, C2CD2, HOMER1, ARHGAP10, LCP2, ALDH1A1, RAP1A, POLR3GL, NABP2, MASP1, CYGB, ATXN3, DLST, DCPS, PPP3CB, GLUL, RPS6, EFCAB7, ABHD4, ZBTB11, FABP6, LCAT, ATP13A3, STMN1, NDUFB3, TBC1D10C, WASF2, SUCO, PDE2A, IDNK, PCBP1, UTRN, UBE2K, ZFYVE26, ITGB4, POLR1D, B4GAT1, SMG5, CAPZA1, MTDH, INPP4A, RAB9B, NARF, LGALS3BP, SCML2, CTSZ, ROGDI, RAB4B, MCM7, RPL31, PIK3C2B, RPL18, SYTL1, POLD2, COX7A2, ADISSP, TRMT5, HPCAL4, SLFN13, CEP131, CDC42EP4, AFTPH, TRIP6, USP18, PTRHD1, VEZF1, TTC39C, GANC, ADSS1, AARS2, MTG2, CS, ARAP2, ACE, NSUN6, ARG1, LCMT1, PRIM2, ZC3HAV1, AGPAT4, HLA-DQB1, PCGF2, GPATCH11, AP4M1, USP40, SPCS2, B9D2, DYM, EZH2, CNTN1, COMMD5, NUMBL, RNH1, USP13, SLC25A17, RHBDF1, GRAMD2B, VPS25, HSPA8, VCPKMT, SKI, CASP2, MOXD1, COA3, ATP6V1G3, NEK4, PDZRN4, SACK1E, PTPRM, MMP10, AKT3, HELQ, PABPC4, TUSC1, MRPS10, UBXN4, CCT2, RCHY1, RPS5, AKAP12, PRSS23, P4HA1, MRPL44, OGT, WDR7, TRA2A, BLNK, ZFP36L1, CLK2, R3HDM1, PHPT1, PLXNA4, SLTM, CYSTM1, EXOC1, EP300, ARHGAP32, ANO10, TPPP, RPL4, BTNL9, ARFRP1, GALNT6, CCN1, NDUFB6, HMOX2, CSNK1D, SLIT1, HYCC1, NCOA4, CYP11A1, ABCA8, DUSP16, FHAD1, CAPG, INA, ATG2A, KTN1, NXT2, DNAJB9, GNA14, PDIA3, GOLGA3, BSG, ERLIN1, MAGI3, HLA-DQA1, MIB2, SDCBP2, ANKRD13A, LDHB, WDR64, F11, C8orf34, CENPU, SCRN1, PHF14, SYNE3, IMPA2, MAPK4, GALNT12, HEMK2, AIFM1, AGTRAP, TAB3, VIPAS39, MT-ND2, LAPTM4A, CFAP107, PIP4K2C, EIF4H, RIPOR2, GLRX, PCBP3, SLC16A2, FXN, LTBP2, HINT3, RACK1, RSRC1, CHML, RPS17, FKBP5, RAB10, PALM2AKAP2, HMGCL, PFKFB2, NDP, CAMSAP1, ALPG, SYT2, ADAMTS2, CD22, QDPR, SSC5D, NTN1, ATL2, ZNF219, BLVRA, BCL9L, OGFR, EEF1E1, MAGED2, PPP1R9A, PBDC1, UMAD1, TBK1, CDKN1C, PUSL1, GP1BA, PIK3IP1, PSMC3, RASSF2, SHROOM2, FTSJ1, HAPLN3, COLEC10, PPID, DPP6, PDAP1, GGT5, CASP9, MTIF2, TMEM109, FXYD1, ERI2, HECTD1, CHMP1B, CCN5, MCTS1, FAM89B, COMMD6, USP5, MPPED2, ZEB2, SFT2D1, BACE2, RPS2, OVGP1, TRIM32, B4GALT5, OPA1, ATXN10, ARL2, MTPAP, APOBEC3G, SPTBN4, TAGLN, PGGT1B, ARF1, GIMAP8, YBX2, SRR, MRPL19, GNAQ, ANKRD22, ORMDL3, IRAK1, DCAF1, SNRPD2, DEF8, PEA15, C2, UIMC1, RNF166, APOA2, CBX8, LOXL1, SLFN5, RINT1, USF1, BICDL2, XPR1, CTF1, CNNM2, MEGF8, APBB1, UCKL1, P3H2, PDGFRB, RAB25, RPL26, TLE1, SNAP47, ATP6V0D1, RWDD4, PTPRF, CCDC83, ATP6V1G2, CCDC93, HIVEP2, GAS1, RILPL1, ZNF250, CLEC11A, KLHL25, ATXN1, CLIP1, ODAD2, RNF31, PAK2, CLN8, ADI1, CANT1, GCLC, WRAP73, PMVK, SMARCE1, TGM5, ACTB, CHCHD2, SP100, CINP, RAB22A, LRRC8A, GLYCTK, AKT1, RPL37A, DRC3, CDC42BPB, FRMD4A, CDC23, PLXNB1, ADCK5, ZNHIT2, CD2AP, TMEM41A, TIMP3, DNAAF10, ERC1, NAV2, PLLP, IKBKB, LPIN3, RHPN1, ADCY3, COBL, VBP1, DGCR2, BRAT1, TSPAN31, SEPTIN5, NID2, LYPD3, MTMR6, APH1A, TGM7, NCOR1, FNTB, KDM4B, EFNA5, FASTKD2, NTN4, PLA2G6, PSMD5, AP1B1, SCRN3, PARP16, KIF1C, CCDC102A, CBR4, AHR, AGT, PBXIP1, SNRPB2, DCAF16, EPHA1, TLE3, CA1, RFFL, TUT4, TMT1A, CCDC6, YIPF6, FABP5, CCDC126, SIRT2, CLCN5, CHMP2B, ACOT13, ABCD3, FAM169A, CDR2, MTFR2, CRTAP, UBR2, LATS1, SLITRK4, STX17, GSTA1, SURF6, OXTR, SAMD4B, CKAP2, CLEC3B, KDELR2, TEX2, CD276, STX16, MRNIP, WNK3, GPX3, RPL24, SERINC5, ILRUN, CILP2, PIGO, FPGT, EFNB1, ATG3, GPN1, KLHL7, MPZL1, ARNT, MRPL2, SERPINF2, MPO, DLG3, ESR1, ZFPM1, TARM1, PANK4, RANBP10, VCL, PPP1R14B, TMBIM6, RANBP1, SDF4, MRE11, FBLN5, AHSG, RAB18, REST, BAZ2B, ANKRD27, GPATCH1, PIP4P2, H1-4, AVIL, APOA1, CXCL10, BCAT1, KRT23, PIK3R1, TIFA, IL1RN, TBC1D14, IQCB1, GLYR1, NARS1, HSPA14, COMMD8, SNCG, IKBKG, MED10, ASH2L, MRPS26, USP35, SIGMAR1, ZNF593, PDSS1, MAP4K5, ACOX1, MGAM, TBCEL, CD99, MRPS12, ATG2B, CERS2, ME2, SNX27, FLYWCH2, NT5DC2, HLA-DRB3, CGN, PTGR1, DGKG, THSD7A, PLVAP, VTI1B, NDUFC2, NME6, TUBB2B, PRIM1, PNPT1, BARD1, MARCKS, TFAP2C, ESRP1, HLA-DRA, PTPRC, CDC73, CARD16, IFT52, MINDY3, PNN, MINK1, RASSF8, CHUK, EEF1B2, RTL8C, THBS4, MICAL1, PBLD, MPST, DUSP22, TMEM53, MCM2, IFT74, TRAPPC9, ZMYM1, MEFV, ARR3, LSM1, SELENOP, PSD3, DCTN3, TSPAN6, PLEKHG3, NHLRC3, ACADVL, ZNF462, IFI27, PUS7L, ZNF281, SERPINB8, MTOR, NMT1, YES1, FOXJ3, TSPAN3, CDHR5, GPR155, ERCC2, PPP2R2A, GARRE1, LIN7B, CDC42SE1, CAPZB, ADAMTS3, SLC35A3, S100A8, DNM1L, KRT6B, TMEM63A, NFIA, SPART, ZHX1, MME, MLPH, FAM151B, ANKRD16, TTC39B, CFL2, PXDC1, POLA1, ARHGAP23, VAPB, ACAD11, BICD2, RAN, ERLIN2, SERPINA10, NOX1, OVCA2, UVSSA, MT-CYB, EXOC3L2, HS6ST1, GIGYF1, UBAC2, IVNS1ABP, FAT1, MAP3K1, GABPA, PCBD1, STON2, ITGB3, COX8A, SHC1, JUNB, OSBPL11, TMPRSS9, ZNF667, NAGA, OGFRL1, WASL, PROM1, GGNBP2, ECE1, RB1, PLPP6, EEF1D, PHF2, SLC27A3, BMPR1A, HTRA3, PAPSS2, PSMD3, SGCD, CLCN3, TGFBR1, WDR37, JUN, TMED5, HCCS, PRELP, TBC1D23, LAMTOR3, CENPB, CCDC33, KDM8, NECAP1, WWOX, RAP1B, SEMA4C, DSG4, PSAP, KLK11, INF2, TXNL4A, SPNS1, ZDHHC5, TMEM70, THYN1, GALNT2, PHACTR4, TTC3, CFHR4, RPS28, CCN2, SIX5, PPP1R13L, EIF5A, TUBA1C, MRPS25, GOT1, UPF1, IFNGR1, RPS4X, OXSR1, RALY, NAPRT, MTCL1, PPAT, RBM23, ARHGEF37, LYAR, GSTA4, ACAP2, DNMT1, FER1L5, BANF1, RRBP1, YIF1B, CDK4, MCAM, RSAD2, SELENOO, NTHL1, ACSL5, NF1, NFATC4, RAD17, AHCY, PCYOX1, P3H1, C1RL, ENDOD1, TCEAL3, KAT8, KRT15, GMDS, RAX2, ENKUR, ICAM1, AFAP1L2, SAMD1, UBE2Z, RNASEL, RRAGB, EVI5, SARDH, TPBG, MYZAP, SLC25A20, LCLAT1, USP15, CEP44, TRIQK, PHF10, RAPGEF1, PF4, RO60, SLC26A2, BMP2K, PRXL2B, EIF1AX, P4HA2, ENPEP, PARL, TP53BP2, IVD, ISOC2, UNC13B, FRY, IFI30, UBXN7, YRDC, MGARP, FNBP1, GP5, S100A13, STARD3, HSD17B4, PHEX, ITGB6, SLC44A4, SKP2, UQCC5, MST1, LEP, RELL1, MTG1, GLI3, CRELD2, GIT1, PAN3, SACS, WNT5A, DCHS1, USP53, EIF2S2, SLC15A1, ATXN7L3B, LRRC1, FGG, MTX2, FAF2, URM1, DTYMK, ANXA9, KLHL4, PIP4K2A, KIF20B, ZDHHC3, MCM3, SELENOW, TLR7, HSPA13, MYH4, PNO1, CYBB, NOS2, DMGDH, LYSMD2, RREB1, ACP5, CRYBG2, LRMDA, EPB41L4A, TRAF2, REV3L, SLC8B1, MT1E, RNASEH1, TSLIG3A, TDRP, ACSS1, TCP1, ST3GAL2, LRIG2, ADGRV1, HNRNPR, VAV1, DPEP1, C19orf33, FOLH1, STRN, PLP2, MYG1, TRAPPC6B, ABHD5, SCARB1, PRPS2, MRPS24, RPS18, RSPRY1, VPS26C, STX3, SPARCL1, EXT2, PRR5L, FAM135A, EPCAM, FERMT3, CALHM5, UNK, HTRA1, MRPS7, ADGRL4, SH3BP1, CAPN9, A1BG, DOCK5, EIF3C, TIMM10, RBSN, EIF1B, DRC10, RANBP6, TUBB4B, PEX7, DCUN1D1, SERPING1, AGFG2, NUMB, FANCD2, BTG3, PLCL1, ING1, PLA2G15, CXCL12, MRPL45, PDE4DIP, ATG4B, ADAM8, DRC2, TRAPPC13, TPMT, USP12, CAD, RPS12, RPLP0, NR2C2AP, ARX, AGGF1, STK11, GTF2F2, VPS13B, AP1M2, HOOK3, ARL13B, POLR2C, MOB2, PUS10, FARP1, ZAP70, KANSL1, MYOM1, SPR, FABP3, LRRC25, STK17A, CDC27, CRTC3, ARFGAP1, YKT6, PPM1B, COX6B1, PLCXD3, RPS15A, HBA1, TRAPPC12, ITGA2B, UXS1, CD4, GGPS1, MAN2B1, PHKA1, SUMO1, ADAM22, MAPK9, VPS41, PPCS, HNRNPF, PCYOX1L, BMP1, PSMD11, CEP55, MSN, AP4S1, ME3, TCEA3, INTS15, NDUFV1, COL4A2, ATG12, THOC3, RGL3, AP2A2, SEC61B, PPBP, CHIT1, CCT3, DPYSL3, CXCL5, TMEM120B, GRPEL2, FGB, COPZ1, ZNF48, ARHGAP29, ADAT1, KPNA1, CFDP1, NRP1, PLIN5, CAMK2D, BPGM, CYP1B1, NDUFA9, SCAMP4, CENPV, DUSP19, ECI1, LAMB1, KRT17, CA3, OAF, PPFIBP1, ATF1, GZMA, LYSMD1, WTAP, PFKL, FLYWCH1, FOXRED1, DHCR24, C1orf50, FBXO2, FOXO3, ADA, ANKRD28, NFIB, TAF15, PPP1CA, PDZRN3, RPL13, DFFA, SLC67A1, MMRN2, HNRNPH2, FBXO10, ARRB1, RFC3, ERICH5, RMDN1, EHD1, CFI, MTHFD1L, GRB14, CEACAM6, GPAT3, MCM5, KEAP1

Column: 13048_2026_1984_MOESM1_ESM.xlsx-S7-Unnamed_13
Genes (1786): RPL24, QRSL1, MMP11, USF2, HDAC6, FBXO10, DMAC2L, SPPL2B, PNP, SMG5, ADAR, YIF1B, CILP2, CZIB, PAN3, PSMG2, PIK3R1, APOBEC3C, BCL7B, USP53, DDX10, ACTR1B, THBS1, PEX11G, EXTL2, TFEB, AHSP, C21orf91, SLC6A20, CCT8, POFUT2, MELTF, PSMG1, PGK1, EFNB2, AVEN, RMDN2, AFDN, NCLN, CRMP1, USP15, GID8, CNEP1R1, PTEN, OASL, TGFBR1, CAPG, PSMD9, SMAD5, CPQ, CHAT, TCTN1, TGM7, RWDD4, GSDMB, SDE2, MERTK, OAF, MRPL22, ISOC1, GZMA, NDUFAF4, PRPS2, TRIM47, NDUFA5, CDCA5, FASTKD2, HS1BP3, MCM3, ARHGAP29, PBK, IFT70B, ATP13A1, RABEPK, QSOX1, HFE, CD200R1, STRADA, C1QTNF2, LRG1, VPS50, SUMO3, KLHDC3, NUDT5, ETV6, CLEC11A, PRAG1, MYO6, SFR1, CDK14, BACE2, TRIM44, PRMT8, YIPF2, ZC3H6, NDUFA10, SH3RF3, MT1A, COMMD5, TBC1D10C, PSMD5, GMFB, AIF1L, RASAL1, F8A1, NDUFV2, HSD17B12, LRRC8A, CFHR2, ELAC1, TECTA, HM13, ARAP2, TMPRSS9, GMIP, TAX1BP1, SKAP1, SEMA3C, GPC6, TMEM50B, SBDS, CMTM7, E2F2, SGF29, PAXIP1, MRPL2, GTF2A1, AP1G1, BICC1, STX18, TBC1D32, DNASE1L1, USP18, OXLD1, GBP6, STARD5, FER1L5, MT-CO2, C7, BTNL9, INIP, ATPAF2, COX7A2, DPP3, RPL27, GOLGA3, DCAF10, CEACAM6, CSDE1, PDPK1, KBTBD11, CD48, TEAD1, TAF9, YME1L1, RRP15, PTPRM, LAMTOR3, MINK1, TMTC2, NDUFB9, ADAMTS2, SEC23B, SPCS1, FRMD4B, FAP, SELENOM, LDAF1, ENPP1, SIRT2, RFC1, NMT1, AKR1C3, C1QTNF5, ILF3, TRIM29, MUC17, HUWE1, GNPTG, MYH4, R3HDM2, PSIP1, CARD8, CCDC102A, IFT52, UST, TCTN3, RPS19, PIK3CG, NF1, AR, GTF3C6, ANKRD13A, GFPT1, SHBG, ADD1, SERGEF, IFT27, NEB, RNF141, FAT1, CRISPLD2, CLIP3, SPINT1, CD47, RSAD2, PSEN1, BLM, WNK3, VAPB, IVNS1ABP, ASCC1, PPP2R5C, EEIG1, MCOLN1, PLCG1, KIF13B, EXOC3L2, CRACR2B, PGD, SULT1A1, BAD, GPI, DNAI2, PDZRN3, ADGRG7, OGFOD2, LRRC40, PEBP4, CFL2, ITIH1, HPN, DNAJC5, HSPA6, LYSMD2, SCAP, GAB1, VPS26C, FRMD4A, ATXN3, WDR83, SLC27A2, HSPE1, TBCEL, KIAA1958, HMGN3, CLDN3, TP53RK, GNAQ, C1RL, RNASEH1, ATP6V1F, RPLP2, OLFM4, SELENON, OGFRL1, ADAMTSL4, MAGED4, KLHL7, HS6ST1, IQCE, P2RX7, RPL21, CXorf49, COPRS, MMRN2, CNDP2, CLIC5, NARF, DAPK3, ISOC2, RASA4, YAP1, TEPSIN, APOM, FAM114A1, CENPK, TRIM68, RCN1, GSTM5, NOL7, VPS51, ACSL5, HSD17B6, PGLYRP2, CAPZA1, ARL3, MRPL15, SLC44A4, CTU2, MT1B, LGALSL, ARL13B, NFIX, RHEB, PEG3, KPNA1, PDE4DIP, ENPP3, SUMF1, C2, ATG2B, DDR2, CREB1, PAFAH1B2, MBNL2, TNFAIP8, SF1, RPL13, SPINK1, SYF2, LAPTM4A, PPP2R5B, HPSE, METTL2B, PISD, IRF2BP2, SLC16A1, B9D2, EIPR1, CHL1, SMYD2, NTPCR, PPP1R3E, RPS15, GSTT1, FURIN, HBD, ORM2, EZH2, ABHD4, BCAS1, KSR1, HDAC8, RPL18, RPS3, KLK1, RUBCN, TSPAN31, COL5A1, FAM151B, PJA2, CFAP251, PFDN2, RANBP9, MAP3K1, VPS37C, STK3, UNK, LBP, GIGYF1, PRELP, FMOD, AKAP7, TIMP3, GPX4, APBB1, MGAM, LRRC28, PEX7, IKZF1, PSME2, ATL1, ERICH5, SLU7, RPS23, PDE1A, TSPAN6, TRIM14, WDR11, CD99L2, OVCA2, COL22A1, ITGA11, HERC1, C19orf25, TMEM106B, TPMT, LIPH, PHF14, ANK2, ARL5A, TMPRSS15, ZFAND5, FLNC, EEF1AKMT2, RTL1, POLD2, AP2M1, STAT5A, CD55, SLC35B1, SPTBN4, TMA16, PIK3R3, CHMP2A, ATG3, CMBL, SH3TC1, RHBDD2, IMMT, TRMT10C, RREB1, PATZ1, RPRD2, AKR7A3, TMEM97, ZC3HAV1L, PUSL1, CLDN11, THSD7A, JAM3, SLITRK4, SEC23A, DGKZ, RPL26, SRI, NME6, CENPV, CHPF, RABGEF1, CAT, COMMD3, FNTB, SHISA4, NCOA4, TTC39B, NEURL4, COPS9, PUS10, TFRC, LUM, MED31, TCOF1, MUC5B, WDR45B, STON2, JMJD1C, COL5A3, RNASEH2C, RASA2, LEO1, LGALS3BP, POLR2J, CA4, CRYBG2, INPP5A, C4BPA, TEX2, KIF4A, WDR91, COXFA4, ESRP2, PANK4, C1orf116, SEMA6A, IGFBP5, MED13, ARHGAP8, ZNF219, DET1, LRIT3, ARHGEF33, GALK1, TRA2A, PARD6G, HADH, PRUNE1, MPP1, ARHGAP6, MAT2A, TOPORS, RAB11FIP5, SLC4A4, ELP6, RETN, EXOSC9, N4BP2, TIAM1, RNF5, PPP1R13L, ZYG11B, SLC26A2, COA6, FOXK2, P4HA2, DNAH2, SLC66A2, TSPAN3, PCGF2, ZMAT5, FBLN5, ZNF593, INHBA, RAB3GAP2, DAXX, TXN2, PANX1, ACTN1, RGS14, SNRNP48, PIN4, PWWP3B, DCD, HLA-DMA, TMEM35B, COL1A2, CASP9, CD300A, EXOSC8, MRAS, CFD, TXNRD3, WDFY1, HEMK2, CDC73, SLC67A1, PRR36, MRPL23, RASSF2, ACOT13, RSU1, RPL18A, NOX1, TSC22D4, ASAP3, TOX4, CNRIP1, H6PD, RGS18, ELOF1, ATP8B2, KLHL11, VPS53, DOCK5, ARHGAP23, GRB14, EFNB1, LPAR2, PSMD8, DICER1, TMED2, RPS11, ZNF717, OSBPL11, DNAJC9, RILPL2, B3GNT9, MET, SUB1, ACCS, ZNF622, TRAPPC3, RBMS2, PGAP2, EIF4E, XRCC5, RPL9, HBG1, CDH11, STIM2, SULT1B1, NHERF1, SHROOM2, TMEM41A, CDC42BPB, PCBP1, ANKRD28, RPL27A, AARS2, GSK3B, LSM14B, DNAI7, UBR1, CDC42SE1, ATP2A2, KLHL4, PTGIS, DRC3, SMPD3, MAN2B1, HSPA13, AGGF1, XPA, ANXA7, TINAGL1, KLK11, AVIL, DLD, CCT3, PDLIM3, FARP1, BNC2, RELL1, ZZZ3, TBL1Y, NSMAF, PUS7L, IFRD2, GOLGA7, LPP, ECI1, PTPN18, ZC3H4, PFKL, IL10RB, DNAJB9, ATP10B, HDAC10, POSTN, SLTM, FXYD1, HDGF, NT5C2, RBM43, USP27X, RANGRF, MRPL19, SIPA1L2, SMARCC1, SFRP4, WRAP73, PCK1, PLXDC2, CBR1, SCFD2, RPL7A, RASSF5, TFPI, RCC2, SPRY1, CYP27A1, PPP1R9A, WDR26, WARS1, OSBPL1A, TECR, MBOAT2, CPSF6, KMT2E, LSM8, KLHL10, LRRC42, SLC9A6, SERPINA10, HSPA12B, ENPP6, ENY2, MCMBP, PRPF38A, EI24, BLVRB, ARL2, LYAR, CCR1, TBC1D1, RPL7, SHANK2, GOLGA5, HACE1, IK, PBDC1, SCAF11, TADA2B, CLIP1, WIPF3, NAT2, AGR3, MRPL52, CASP8, TMEM263, KIF7, SIGMAR1, BROX, PPID, MDN1, GLYR1, PARVA, TUBB2B, ATL2, MOB3C, FXN, SGCD, HUS1, DGCR2, CD209, FKBP2, EPN1, TOR1AIP1, WEE1, PPP1R12C, AFF4, ME1, SMARCA5, BLTP2, CTPS2, DTNB, ALOX12, CRACR2A, ARHGAP44, RBX1, PPP2R1A, SNRPD2, MXRA7, DTX4, GLRX2, OLFML1, PPP1R13B, ARHGAP32, SRPX2, MAPK12, NUBP2, INA, DHX30, TUBB6, ITGA2B, RHPN2, KRT77, VASN, PANX3, NDUFS1, CLIC4, SLC43A2, NEK4, ALDH1A3, UTRN, GGCT, SSR1, LGI2, UGGT1, MRPS17, UBE2J2, ARFGAP1, RPS5, NTN4, AMOTL1, CDC37L1, EXOC3, PARP10, PACSIN2, TFAP2C, SH2D3A, NARS1, KHSRP, AFTPH, PFDN4, SEMA4C, TMEM119, GIMAP5, GBP7, MOGS, UBE2Q1, LRMDA, CAPN9, PPFIBP1, CDHR5, CCT7, WDR62, NFKB2, RPL28, GYG1, GALNT2, SYNPO, FPGT, TIPRL, PCOLCE, BIN1, PGM2, FKBP5, BPIFA3, GPATCH11, PROSER1, HECTD1, PLOD2, POMT2, AMN1, CIAO2A, RAD1, SURF6, CCT4, CHMP2B, RAB3GAP1, GHITM, DIS3L2, EGLN1, SIRPA, KTN1, NUB1, EPHA1, PDE4D, VTI1B, GCLC, SERPING1, NSUN6, POGLUT1, CDK11B, ZNF507, CCN3, SLC25A29, LAMP2, MYG1, CCNYL1, HYI, TMEM120A, SYNE3, ARNT, TLE1, CFAP107, PTRHD1, MRPL17, TENM3, RPS27A, NPR3, RAB22A, THOC3, PKHD1L1, THG1L, NAGPA, COPZ1, BNIP1, TSLIG1, ATXN7L3B, RINT1, CTF1, TAGLN, GPD1, PGLS, OGT, NSRP1, MTX2, TMEM33, GDPD3, PC, ERICH3, CDC27, SRR, POMT1, ERAP2, TSPAN15, NUP54, CHMP1A, NCOA1, HELQ, PLCL1, GPAT3, PHYHIP, FAM111B, GOLGA4, ADD3, CPB2, DOP1A, SRSF11, MISP, NCBP2AS2, EFEMP1, STK38L, PPP3CB, S100A13, MACO1, JAGN1, KDM8, STX12, SMYD4, CCDC33, CNOT11, CSNK1D, SELENOW, PGAP1, ECM2, PPP3CC, APOC4, SRSF7, FHIP1A, RAC1, ADAMTS3, RUSC1, IDH1, CMYA5, NDUFA7, RPS14, RPS25, LMAN2L, CPN2, RANBP6, NCS1, SF3A2, HMGCL, ERCC1, CFDP1, YIPF6, CCS, HELLS, EFS, CSTF2, GNA11, PPM1B, DCUN1D3, ZFPM2, CHSY1, QTMAN, KANSL3, EIF3C, EWSR1, ACAP2, TBC1D8B, LPCAT2, SUFU, MPZ, C1R, TRAF3, TPPP, C18orf54, SHKBP1, USP13, UBXN2A, RECK, RIT1, RPS21, DCN, DHCR24, NUP85, PARP1, TFAP2D, NFIB, SEPTIN8, RBM6, KLHL14, ZPR1, ZNF827, TYRO3, L3MBTL3, KAT6B, CALML5, ABLIM1, CAP2, DYM, SCOC, UCKL1, FAIM, USP35, GGT5, UGT1A6, FZR1, SLC12A3, ALB, ECE1, PRAF2, HAUS8, CNOT8, ERCC2, NOTCH3, CTDSP1, CR1, CFAP77, BRCC3, POLR1B, CEP104, MCM4, ARL14EP, GLRX, AGT, WDR76, PCBP3, B4GALT6, SYNGR1, RTL8C, OSBPL5, RBP1, VAPA, MRPS28, UBXN4, FLYWCH2, SAP30BP, DUS3L, HINT3, ITIH3, RWDD2A, A1BG, NDUFB6, ATG16L1, SNX19, MECR, MALSU1, ATP11B, MRPL11, GRB10, FLNA, ATP13A3, SAFB, ATP6V1G3, COA1, DIP2C, VPS8, ITGA5, PIK3CA, BRF1, PITPNC1, MYL9, MIEF1, AZGP1, SELENOT, ARHGEF12, SBF1, SYTL1, VPS41, CEP131, CD22, MEP1B, FSCN1, MT-CYB, RIPK2, RAB5A, COLEC10, CCNH, NOL3, MAB21L4, PEX11B, GTSE1, DHRS11, GRSF1, ERVV-2, RELB, CPXM1, PIGU, HNRNPAB, SPG7, CCDC83, GNB4, TRAPPC6B, PYGL, PRR5L, FAAP100, CCDC93, RRAGB, SPART, EMILIN3, BLVRA, PLD1, HLA-DQA1, TRIM22, SULT2B1, CEP83, ZNF268, DNAJC14, ANO1, ASPM, CEP43, RPL6, MYO9A, TCHP, ZC3H7B, GREB1L, USP38, PRIM1, GRAMD2B, LYSMD1, KDM4B, RPL23A, DNASE2, SNX18, POC1B, DDX21, CIT, CENPU, INPP4A, PLXNB1, TCF25, TRADD, ICOSLG, DIDO1, WIPF2, ATG2A, SELENOO, RPL29, SORCS2, RPL19, OGN, PAMR1, PCBD1, SLC5A1, GAS1, DTNA, NUAK2, TMA7, SPATS2, CHST14, DPF3, CFI, TMSB10, EP300, CCDC22, FLYWCH1, SHC1, STOML1, SLC39A10, MRPS26, FNDC1, IGFBP4, TIPE1, TGS1, RHOT1, WASF2, MME, SYAP1, ACIN1, GAREM1, RPL32, SNX8, MRPL14, CBR3, SCD5, RPS6, DSG4, CLPTM1L, S100A16, RPL22, TBC1D8, RAB33B, SIMC1, AP4S1, CHCHD4, DNAJB6, RMC1, ACOT11, VAV3, TCEAL3, SLC35B2, ORM1, LAMC3, LOXL1, CCT5, EFCAB7, EPB41L4A, DAPP1, KEAP1, PCP4, HTT, QNG1, FUT4, MAGI3, IL1RN, RARRES1, CXCL16, CEP78, PHEX, CPD, UBE2A, TASOR2, ANXA11, ZC3HAV1, SNX21, SLFN11, PSMA4, DDX60L, SDCBP2, SAMD1, MAF1, HNRNPH2, UBXN8, CYRIA, FBXO2, SLC25A23, SKIC8, TANGO2, PTOV1, HSP90AB1, SERPINF1, WDR47, SUPT20H, KIF1B, BANF1, SPATA17, FOXP4, PCSK9, MB21D2, CARHSP1, GSTO2, ADGRV1, PYROXD1, FOXO1, PRG2, HNRNPU, UVSSA, ARHGAP17, OXSR1, RANBP17, GMEB2, ANKRD35, GPC1, RPL4, DGKE, TMEM109, TPBG, PLXDC1, TNXB, RIGI, HNRNPDL, APEX1, MAPK9, RB1, TANC2, FLRT2, MEGF8, FAF1, LILRB1, SNX7, CHML, GAN, ZW10, TECPR2, POLL, DCPS, ATOX1, APH1A, RABGAP1L, SLC25A16, EIF2AK3, NPHP4, MMACHC, DUS1L, PSME1, PHKA1, RXRB, SGO2, RPS28, CPN1, RPL14, FOLH1, MPRIP, NPHP1, RBSN, PHACTR4, CFAP410, USP12, TAB3, ADH4, PLPBP, PIP4K2A, SCML2, NR2C2AP, PARP16, HGFAC, OXR1, BMP2K, TTC14, CEP250, ACSM3, STAU2, A2ML1, PHB1, CAMK2D, DNAH3, FSTL1, BCAP31, PLEKHO1, SIDT2, FCGBP, HBA1, TFAM, POLR2M, LOXL3, TRAF4, CLIP4, CNBP, LRP2, NDUFB3, SEMA4D, DCHS1, POLR2C, DNAJC25, EMD, CCN5, SMIM20, XAF1, VARS1, SERPINF2, PHF5A, ESRP1, HLA-DPB1, PCTP, RIC1, G6PD, PRKAR1B, CMTM6, PIP4P2, RET, EHBP1, STBD1, RPS18, KIAA1549, TOMM5, ITM2C, CDH6, STK16, PLCB2, HKDC1, VPS39, ELOVL5, MSH2, ZNF667, KRT33B, ANKRD11, P2RX4, RPL34, UBQLN2, ECI2, MPZL1, SLC16A2, MCM2, MCM7, LUC7L3, IFNGR1, LRTM3, PON1, KAT7, EPHA2, PKD2, ST3GAL4, DALRD3, DDX60, LMF2, EEF1B2, MANSC4, TMT1A, INTS15, SCARB1, RPS16, ADI1, UBE2K, HSD17B11, IPO7, FBXL18, PDK3, WWOX, CXCL12, WFDC2, ERP29, GPX3, SH3BP1, GUF1, FTO, C11orf98, ERG28, CLDN1, KIFBP, VPS52, SLC16A3, SEPTIN12, DKK3, SP140, ZFYVE1, TIMM17B, REEP5, TIMM13, PPBP, SUMO1, HIVEP2, STX17, RABEP2, FOCAD, ZMYM1, CLCN5, MICAL3, EPB41L4B, DDR1, UNC50, TRIP10, ATG5, ETFRF1, KPNB1, CDKN2C, CEP170B, COLEC11, FOXRED1, CUL4B, HTRA1, ABI3BP, ILK, ALPK1, SYNPO2, ZDHHC3, CCNC, AP1B1, NAA10, MBNL3, HNRNPA1, PRKD1, NTHL1, POLA1, CNN3, ACSL4, FOLR1, USF1, LTBP4, BAZ2B, CLK2, MRPL58, NEK8, ACVR1, MT-ND2, SLC25A46, KRT12, ZC3H11A, C1S, NSA2, CDC123, SLFN5, XPR1, EXOC1, TSGA10, SAMD4B, HMOX2, TMEM120B, NDUFA9, LMCD1, CALHM5, EXOC4, RPS15A, PSMD2, TRIP6, C1orf50, PDLIM2, C2CD2L, PAK6, ESYT2, DCBLD1, RILPL1, CIAO2B, NDRG2, CCDC88C, ATP2B4, KMT2C, VARS2, PDE2A, CNN1, KBTBD7, DUSP22, B4GALT5, RUFY2, LDHA, GGNBP2, PAEP, CBR4, GIT1, SNRNP27, AMFR, PPIH, PAPSS2, BMPER, APOA1, ACE, POMK, ANAPC7, GP1BB, GFOD2, CEP89, SSPN, MRPL44, TM9SF4, COL6A3, KLF5, TMPPE, DGKG, CLEC2B, CCN2, VAMP2, SIK2, MTA2, RNF13, ENDOG, TMOD3, VGLL4, ADSS1, MASP1, HSBP1, ADGRG2, XPNPEP1, CAMLG, APOA2, TTC3, TAF1A, SPINK5, SMPDL3B, KATNBL1, SH2B1, MRPS18C, CA1, TAX1BP3, COBL, MRPL38, HSPA14, NDUFB7, ADGRL2, RNH1, COL5A2, HSD17B10, SNAP25, ATG12, SENP3, ROR2, WDR41, KDM2A, AFAP1L2, PIK3CD, KLK6, CMC2, MRE11, FNTA, OS9, MRPL34, PHF2, ANKRD52, ANO10, DAP, ZFPM1, CAP1, PCYOX1, KLHL5, PPTC7, RNF126, CCNL1, TARS2, ZFR, SYNGR2, GLDC, GINS2, CSNK1G1, ITIH5, BZW1, AFG1L, APBB1IP, EVA1C, RALY, OGFR, TMEM256, TCEA1, BTD, DDX43, PGRMC1, TMEM160, NEBL, RAB3A, RPS6KA4, SMARCD3, EXOC2, POGLUT3, NCAPH2, AP4E1, COX11, EFCAB5, VAC14, COX6B1, PIGQ, WDR45, METTL21A, CRAT, SEZ6L2, GSS, MCC, ERI2, KNG1, JADE3, CNTN1, ADAM12, LIAS, UCK1, DUSP4, SEC14L2, MINPP1, PTP4A3, MSN, CDK9, EEF1E1, PHLDB2, EIF2AK2, KIF21A, MAPK13, ASRGL1, BEND7, RPP38, PPIC, SIL1, DCAF16, TUBB1, WWC3, MAGOHB, WDR13, CASP7, SEC61B, DYNLL1, CROCC2, PDSS1, SRSF1, SARDH, AP2S1, SRP14, MRPL45, EPN3, PFKFB2, PPCS, NUFIP2, MUL1, ERLIN2, CASP2, RAX2, LSM4, CA8, GANC, CNN2, CANT1, RANGAP1, MYZAP, REV3L, ENTPD5, NPTN, HLA-DMB, OSTC, P3H3, ICAM1, SSC5D, ANGPT2, SLC2A13, BMP1, SNAPIN, VPS35L, CCT6A, PPP1R14B, SLC38A2, LYRM2, ACO1, RTN1, F12, LIN7B, VIM, NSUN3, ZNF148, TCP1, CDKN2AIP, NID2, PODN, USH1C, RAB37, SARNP, LRRK1, TBK1, MTOR, FDFT1, LRRC17, FNBP1L, PICALM, CRK, YJU2, ANKRD16, ZMYM2, FAM20A, C4B, ACOX1, HAPLN3, LILRA3, DHRS2, ERN2, MMP19, SRSF2, GTF2F1, SRRM1, RPL12, ACP5, VCPKMT, GP5, ARID2, ZBED6, C3, ATG4B, POLR1C, FRYL, ABCA8, FAM135A, COL6A5, UBE2R2, ADAT1, FMN1, POF1B, CYP11A1, TYW5, RCHY1, HYCC2, MAGI2, SMARCE1, KRT13, WDR64, GSDME, ITIH2, HOPX, COL18A1, ZC3H15, GDPGP1, STARD10, CARD10, FNBP1, CD101, BICDL2, ATP2C1, TIAL1, LECT2, NFATC4, RBBP4, PSMC1, SLC6A12, TMT1B, MGARP, CCDC69, ZFYVE26, UBXN7, TUT4, FGF2, CHIT1, CSNK2B, VMA21, AP2A1, KIAA0930, MRPL51, PLCD1, RPL31, MAP4, SPTLC3, BLK, TIMCC, DCTN6, RNASE1, CCT2, TRIM59, RUNDC1, PCGF5, COPS8, CLN8, CHCHD2, C2CD2, GNAZ, ERBIN, MRPL16, COL4A2, ACACB, LRRC1, CHMP4B, NFATC3, ARHGEF37, SERPINB10, WASHC5, URGCP, GAPDH, TTC22, NDUFAB1, ZFHX3, RRAS2, EFHD1, FANCD2, RUFY3, RASSF4, APOE, MCAM, VPS26B, OSBPL2, GP1BA, SELENOH, PLLP, AQP1, CHPT1, ZFP36L1, MRPS24, UBE2W, HEG1, CAPZB, LTA4H, DTYMK, CBLC, ZEB2, AIFM1, SAA4, HNRNPR, ERCC6L, SLFN13, CASP8AP2, EPHB3, PBLD, GBP4, TMEM41B
